Paper: PMC4377066
Gene lists read by software from the paper's tables and supplementary files (Rummagene). Names were converted to human gene symbols, whatever the organism studied; row order is not kept.

Column: v1.xml-Table_2-Nearestgene
Genes (5): CEP72, ETAA1, MTNR1B, NDUFAF6, TMEM215
